Gene lists read by software from the paper's tables and supplementary files (Rummagene). Names were converted to human gene symbols, whatever the organism studied; row order is not kept.

Genes (2163): TRIM65 METTL21A COQ10B DROSHA PI4K2B DNAAF2 GORASP1 WDR89 SLC23A3 ZBTB11 GYG1 LGALS9 DHX58 FBXL17 RNF145 ABCC11 POGZ ZNF430 HJURP RNF19A SYPL1 RBM22 UBXN2A RAB6B PLEKHH3 CTDSP1 SLC6A16 COG8 RNF44 CD58 CHPF2 XRCC4 TMEM123 HEATR5B MTM1 CCNF KIAA1217 QSER1 TMEM138 IKBIP BTF3L4 FBXO33 ESPNL TLR7 ASPHD2 SLC25A25 IRAK4 C2CD2L MOGS N4BP2L2 BST2 CHST10 JUN IRF2BPL CCDC77 BRWD1 ZCCHC10 NT5C1B EHD4 TRIM56 SETDB1 ZNF672 ANKRD54 WNT5B NEIL2 PPP2R5A HNRNPA0 TMEM62 SGPP2 RPS6KA1 RPUSD2 CASP4 HNRNPF SOX4 GFER ETV7 ZNF518B TRMT2A SP110 NCK2 POU2AF1 SAMD4A C16orf54 ZNF668 TRIM27 NR2C2AP NEU3 ZNF521 ANKRD16 CALHM2 LYL1 DEDD2 MED22 RBM43 NSUN6 RBMX KIAA2013 TLDC2 TRIM69 KCTD1 SEC62 CRIP3 BROX LCOR CCDC107 IDH3A UBR1 SENP3 ATP2A1 HSDL2 MED25 ANKFY1 FAM174B ASB1 UBA7 ATAD3A PIP5K1A NUB1 TRIB3 ERF ZFTA ISG20 ALDOA SRP54 ARHGAP27 YME1L1 DRC4 TOB2 TAF8 N4BP2L1 TNFSF10 SLC19A1 WDFY2 GPRC5C CARD11 SNX7 PMAIP1 PTPN4 CCR4 STARD8 KPNA3 MEX3C DNPEP LRRC8D CARS2 ELF1 MT1G PCF11 KLLN ZUP1 TMOD3 TMEM106B MED21 ENTPD4 SH3TC1 PYHIN1 PTPN2 TIMM50 MICAL1 ABHD18 CD300A LAG3 PPM1J SLC1A5 HERPUD1 PSRC1 HSPA4L NOP2 BLOC1S4 ATF1 NFAT5 MAP4 ZNF101 ZFYVE27 GSDMD SOBP MSRB1 SMCO2 PRPF19 ELOA NUFIP1 PMS2 TSPAN5 CCNL1 SPI1 SLC35E3 ADPRS PTPRU SLC31A1 SLFN5 INAFM2 ZNF107 SSH1 RPUSD1 PPP2R2A PRICKLE1 ELL SAP130 LCORL TMEM50A PSMA5 ZNF749 RFC3 BMP2K ATP13A1 TM2D2 GATAD2B ZRSR2 SAMHD1 EVL NAMPT SLC25A36 REPIN1 UBN1 HSH2D THAP11 RBM45 POGK HSPA13 DHX8 RNF227 FGL2 SLC35F2 GYS1 APOBEC3G STAT3 CDC42SE2 CUL5 BATF RNF214 SH3GLB1 MRFAP1 SSR3 RNF152 RTF1 NAA25 XIAP TINF2 SYNE3 ZMYND19 RSAD2 RABGGTA YY2 YTHDC2 SURF4 ST6GALNAC4 GPR161 LITAF CHD1 SUPV3L1 B3GNT7 TRIP12 PKN2 HUWE1 HNRNPH2 BAG5 CEP250 PRSS27 AHCYL1 YAF2 FSD1L GOPC TP53BP2 EVI2A ZNF267 BRD3OS PTPRC TIGD5 PDP2 TBL1XR1 TARDBP ZNF587 BLOC1S3 SLC39A10 MDGA1 AFMID UBA6 ARL6IP6 RNF103 NREP MEF2D N4BP3 TDRD7 RGS14 ZNF710 IFI44 EXOSC9 TAFA2 ELK4 CLIC1 NCEH1 C5orf22 BICD2 MAT2B SNRPN TYMP ZCWPW2 KCNA3 ISCU HTATSF1 DSE STAMBPL1 SF1 CDKN2D SLC35A4 UEVLD TRIM5 GMPR FAS OVOL3 MAP3K6 TBC1D10A TECPR2 HSD11B1 BAK1 CHMP2B GPR15 MCL1 ZSCAN16 DGLUCY ZNF324B R3HDM2 ACAP1 CPOX RETREG2 CEACAM1 TRMT11 CLPX PRMT7 FMR1 IFI27 TIMMDC1 TM9SF2 TMEM65 STAP1 SUDS3 ZNF318 SCML4 POLR1G PAK1IP1 C4A RERE LRRC47 UNC93B1 CALD1 NOTCH1 RAP1B MICA ARHGEF39 MYH3 ZSCAN12 SETX CORO1C TRIM26 NAB2 CHST5 GTPBP1 MYD88 UFSP2 KLF6 NOL11 RAB5C CDC25B EIF2AK2 CDCP1 GOT2 FOXK1 TENT5A GCH1 RALGDS FERMT3 MAP3K1 ARMC8 TMEM201 NFYB PBX2 EEF2KMT ARL10 GSR DPM2 RPP14 ZFP36 GCLM TMEM38A MEF2C DNAJC13 DOP1A DRAP1 RNF138 QPCTL SLC37A1 GIMAP2 PDXK DIP2A CTNNBL1 DERL1 MIEF1 NUP62 POLR2D TSPAN17 NLRC5 PFKFB4 SLC25A15 MTCL2 USP51 NR1D1 NEXMIF AIDA NABP1 HK1 UBE4B TMEM106A RBM14 BCL2L13 SAPCD1 MED13 PLSCR4 PARP12 HDAC5 BAZ1A TESK1 BTN3A3 ZNF692 HS6ST1 PLS1 SMAD5 ZBTB42 ERLIN1 SLC10A3 MAP3K8 PARP4 FHDC1 KIAA1549L WDR4 TSC22D2 ZBTB18 TMEM203 THAP3 IL6 ALG11 RSPRY1 RTL10 NKIRAS2 THAP6 NAPB NUDCD2 TNK2 TMEM217 RIPOR3 APOBEC3F RIPK3 PHF23 DOK1 BTG1 MKRN1 SNU13 ZNF841 NDC1 HINFP GAPVD1 SPTSSA BIRC2 HESX1 FBXO46 XCR1 SOS2 MNT TUBGCP4 GDI1 YEATS2 DHCR7 ARLN CMKLR1 SPATS2L FAM53B HPDL TCEANC2 TRMT10C ZFAT KDM6B CEP43 UTP14C IRF2BP2 ZNF398 DUSP7 RHOG CYREN GBP7 SOCS4 MIMS1 FAM216A EDEM3 CSRNP1 PGAM5 RBCK1 PTBP3 SLC12A2 SAT1 IRAK1 ZNG1B E2F2 KHDRBS1 ZMYM2 TIMM8A PARP8 DGKE CACNA1I SNX6 BMAL2 SLC30A1 SETD2 SYT16 BFAR BOD1 TRAPPC2L DAPP1 BLZF1 LETM2 SACM1L ARMC6 NEXN PBLD IFRD2 CLDN15 FGD2 TMEM220 PRPSAP1 CD274 SETD1B DDX60 RAB14 RRS1 MCEE PROB1 PRPSAP2 ERCC6L2 RRP8 IL27RA ZMIZ1 SLC46A1 IGFBP4 DDX18 FBXW7 WDR12 TNKS2 CLDND1 OPTN NDUFS4 FAM43A SOD2 SCLT1 APOL2 L3MBTL3 TOR1AIP1 SRGAP2B PPAN GALNT3 BUB3 TIGD6 ZFP1 C3orf38 RNF121 RHOV HAUS3 ADAR LRRC56 MXD3 ANGEL1 INPP5F KBTBD2 CTC1 TYSND1 ZNF124 AMPD2 SERPINB1 ARL13B PGLYRP4 STAU1 NIFK UBFD1 MVK TSG101 FBRS MRTO4 ZDHHC17 ADNP GTF3C4 SLC7A6 WDR91 PRKAR2B IFIT5 PDIK1L BRD2 C14orf93 NXT2 CPNE6 GBP5 TBC1D23 HLA-A PRKAG2 TTBK2 TRA2B LY96 MRPL1 MITD1 NARF GSDMB TM9SF1 TCF20 PGP REV1 FAM117A RNF24 TNRC18 PGRMC2 CRTC3 CACNB1 GNG10 TXLNA HDAC6 CES2 PARP11 SPATA13 C4orf33 RBM4B STOM ZNF324 ZNF75D NMD3 STK31 TRIM21 MBP OGFR ASB7 CLK2 B4GALT6 OTUD4 MOV10 ELOVL5 PIKFYVE TMEM187 LETM1 RPS6KA3 APOL4 PIEZO1 CETP PNRC2 ACP2 MTMR3 MAFF ZSWIM4 MPHOSPH8 NCOA7 SUSD3 CREG1 CARD6 CAMSAP2 UGCG GRIA3 WDR82 UBR4 XPO1 SUSD6 NFKB1 DNAH8 MIER1 SSH2 TRMT61A LACTB TOMM20 CAMKK1 ZC3HAV1L SFT2D2 PML FRAT2 JADE1 USP14 CXXC5 MEPCE CHKA SLC39A1 CNN2 DCLRE1C WDR25 PLAU N4BP1 ZNF551 STIMATE-MUSTN1 TIA1 UBTF SMTNL1 DTX4 MINDY2 SLC38A5 FAM76B POLR3A MXD1 KRTCAP3 IL10RA ICE1 PTEN MICB HARS1 WDR77 RAB3GAP1 VILL LEMD3 RBM12B AIRIM MVB12A GPR141 IRF9 MOB3A CCDC69 CARNMT1 TOLLIP UBE2D1 TAP2 NECAP1 PAX5 TNFSF13B CD164 PWWP2A SLC9B2 PDP1 USP28 KMT5A LCP2 THTPA SQSTM1 UBE2F IFI44L GRAMD2B ECPAS FIS1 HAPLN3 IL10 PTDSS1 ARL2BP LRRK1 TTC9 ERMAP PSMB9 TANK MAP2K4 ZNF277 HELZ2 SMNDC1 WNT10A ODF2L TBX19 MYO1C PLA2G6 ATP6V1B2 SHISA5 PRRT2 RRP1B SYVN1 RUNX3 EMP3 UBE2H ANKS1A DIP2B CCND3 RCOR1 DCAF5 SPATA2L TMEM63B LINS1 SNX25 MT1M KCNA2 CLINT1 RIN2 TBK1 USP42 SDHA ZNF92 TPST2 MED15 XAF1 ZNF197 MRPL17 METTL9 CASP7 RIPK1 TENT2 CALCOCO1 GBP4 SDHAF1 FILIP1 LGALS3BP STK11 CXXC4 TRAFD1 TRA2A ABHD6 SKA1 ATR SRPK1 PWP2 SYN2 ST3GAL2 NUCB1 CAST UBIAD1 TMEM140 KIN USP33 FLVCR1 RMND5A KDSR SKIDA1 CWC15 ATP7A SYNE1 ORC2 TRIM44 TBC1D10C HCFC1 CHML PTCH1 OAS3 NAA50 PER2 CYBB SLC25A42 BRCA2 LIMD1 TRAF3 RBM7 TRANK1 RNF213 ZFP64 PAPPA PLSCR1 APOL3 ZNF189 PPP1R3B C6orf62 CHD8 HSPA1B GTPBP2 ARPC5 JAK3 STX12 ZBTB1 RDH14 CUL2 F2RL3 ECE1 MTAP C3AR1 MACC1 GLOD4 BTBD10 TMEM268 OXR1 CCNI TLCD3A ATG3 IL16 MIOS TIPE1 SLC2A3 CASP3 PP2D1 ASH1L MYLIP LIMK1 LDLRAP1 ZBTB9 GTF2A1 ORAI2 UBE2M SUN1 GPD2 KLHL15 NOP16 PRR12 MYL12A ANGPTL2 HERC6 ZNF207 DENND4A CEP97 UBL4A OAS2 BOLL ZHX2 SLC38A1 TFEC KIF22 SLC30A5 S1PR1 KIAA0753 ARHGEF3 DDX55 PSMB8 RIC1 RARA SEMA4D KYAT3 OTOGL ADAM17 VMP1 TFEB DDX31 TARS2 PPP2R5E MAP2K7 PI4K2A ATG9A BAG1 TREX1 EPM2AIP1 SRSF1 TASL SLC39A9 FAM76A FASTKD4 UVRAG CASK DMXL1 ALKBH4 AKAP1 PCYT2 RGL1 UBR2 POLR1E FKBP9 ACO1 NFXL1 PAIP1 XRN1 LRRC14 CCDC32 SLFN12L INO80D CD2AP ARID1A IFITM3 MAGT1 CMPK2 TXNL4B CXCL9 POLR3B PHLPP2 IL2RG PRKCD MXD4 SMARCD1 TBC1D12 GRK6 AMFR CARS1 ZC3HAV1 IFIT1 ACTN4 TCTN3 SUPT5H SPATA1 RTCB MASTL KLHL26 TSPAN33 NUDT4 RBM11 SIX1 MAP3K3 NSD1 VPS18 PNPLA8 KDM4D XIRP1 STN1 ZNF319 SAMD9 CSTF3 CBLN3 FOXO1 TOR3A PLAT SEC24A DTNB KHDC1 FAM117B FAM53C GMCL1 ZSCAN4 DISP1 TTC14 ITPKC HSPA1L SCYL3 CCR7 PRADC1 CERK POLR3E YPEL5 BLNK AP2B1 RAD9A FCHSD2 AGO1 KCNJ10 HAPSTR1 LRRC37B TPRG1L SPATA32 MYH7 ALPK1 CCR1 ERLIN2 METTL4 TNIP1 ILK DNMT1 C1QTNF6 ICAM1 KLHL24 G3BP1 TMEM250 ALKBH2 UNK ASCC2 ZNF48 TMEM139 IFNAR2 NFATC2IP HSP90AA1 FKBP5 MARCHF3 BRI3BP LDLR TMEM126B PLEC PCDHGA12 B9D2 NLRP3 BTLA PPP4R3A SNAPIN GPM6B TMEM216 DNAJC21 KCTD14 NIPA2 PPAT C5orf24 RAI1 GPR18 UBE2D3 USP9X TRIM38 DUSP10 AP3M2 LAMP2 SLC19A2 PLAAT4 FIG4 UNC119 AFF1 CYB5R4 NAGA FBXO10 KCNJ11 DTX3L QKI RANGAP1 ZBP1 IL1RN WDR20 DCAF17 RBM38 B4GALT5 RNF31 ARSB LYSMD3 SERPING1 TTLL4 MAST3 SACK1G PALS2 PIM2 KRCC1 SIDT1 CHRNB1 IFI6 SPPL2A TPP2 RDH13 GMEB2 SLC7A6OS TMEM120B MMAA C19orf12 ITPKB NT5C3A SLC25A46 GTF3C3 ZFYVE26 MRPS25 ANP32A KRTAP5-8 MTBP ATP1B1 C21orf91 XPO4 TNNT3 CDK5R1 RPP25 UBE2J1 SMU1 SNRNP27 SLC9A8 UBE2O USP3 C11orf68 SLC25A38 INSR SEPTIN4 ATP5MC1 PPA1 CCT3 RRAGC C1GALT1 PNP ZBTB43 SEC23IP GEMIN5 IL4R ANXA7 SS18L1 SLAMF1 GLRX E2F7 CLN5 L3HYPDH SCARB1 KCNQ4 ALDH3B2 ZNF587B GNL1 MX2 BICDL1 TCF4 XRN2 ATP6V0D1 CMTR1 MTX3 NAB1 FAM177A1 DBF4 ABI3 EMC2 SLCO4A1 AKT2 ENTR1 STK24 PAQR3 BTAF1 SMPD3 SHFL COX5A DCK BIVM GTF2F1 PANK1 PEX5L TIPE2 CCSER2 MFSD2A RHBDD3 NFKBIA EHBP1 FGD6 DHX35 MAD2L1 TPRN ARID4B FBXL8 ZNF619 FNDC8 RCC1 NIPA1 TBC1D8 CREBRF PTMS ARHGEF6 INTS6 DPY19L3 ARRDC2 RITA1 SNX22 ARHGEF2 NBN RAB11A HERC5 STX17 WDR5 ZNF460 SASH3 SLC7A8 SBNO2 SH3PXD2A SLC2A9 TET1 ARSK SAPCD2 NTMT1 KDM2B MTFR1 SQOR TICAM1 ADO ALKBH8 IFIH1 SLC66A1 KLF5 SLC10A7 ATF3 ZNF613 MLEC ETHE1 TRMT1L TP53RK USO1 ZFP69 TAGLN2 DCAF13 CHM METTL2A CCDC51 PPP1R10 ZNF740 HSPA14 FHOD1 DUSP6 CISH VCPIP1 ANLN ID3 CDV3 CLN8 UBALD2 EPN2 PHF11 PARP14 GPR180 GEMIN2 DNAJB2 FAM217B PYCR3 GFOD1 TARS3 PSD4 MOB1A SNX27 VAMP1 JKAMP USHBP1 BRMS1L GATD1 BPGM PABIR3 URB2 EZH2 GBF1 TSC22D4 FBXO30 RAB3A ZNF706 MX1 KCTD18 TBL2 BRWD3 XKR8 ESYT1 MOB3C RHOBTB2 TDP1 NFE2L2 DPH1 FAP ZNFX1 TEP1 AZI2 MRPL44 NTRK2 ZEB1 NRBP1 POFUT3 AKAP3 MMUT GCNT1 KLHL21 JUNB DIPK1A MPEG1 IRS1 CDC37L1 AP4B1 CDC42EP4 VRK3 CDC27 RIOX2 AHCTF1 JMY SLC39A14 OTUD5 CLEC2B PDGFRL FHL3 AIM2 CNNM2 OARD1 PLA2G15 CCDC86 STRADA DUSP5 KPNA5 PAXBP1 SETDB2 GIT1 NEK6 ENDOD1 MOAP1 SEMA4B CTSH KCTD7 CSF1 DUSP11 MLKL GLS CALCOCO2 ATAD2B TNPO1 TRAM1 MARS2 DNAJA1 PFAS RAB9A ADAM20 ARF4 TTC17 SEPTIN1 ITPRIPL1 RINT1 PANX1 SP100 PMCH RAD54B ANXA2R OAS1 TMEM170A SMARCAD1 EXOSC2 PCNX1 METTL17 KCND1 PTPRO ZNF337 PPM1D TAF5 EPSTI1 KMT5C MUC1 OFD1 ENPP2 POLG2 DNAJB6 TMEM108 PTPN1 KIF21B IFI35 CHD9 PARP10 ELF4 CPT1B SKIL ICOSLG CBFA2T3 ITK ACTMAP ST6GALNAC6 NOD1 TRIM11 CINP WFS1 VCPKMT BET1L TRADD KBTBD6 ATXN1L CDYL PRR29 PYGO2 ZFP69B C17orf67 SLC60A2 VASP RNF7 TAP1 WDFY1 TWNK SRPRB MLX TMUB2 ADIPOR2 CREM TEX10 ERMARD SLC39A3 ZNF850 APOL1 SAMD9L RNF19B CNPY3 MAPK8IP2 TENT4A PDSS2 ZNF174 IL21R NXF1 TUBA4A SGMS1 GABARAPL1 MT1X SMCHD1 COA7 DCAF16 SNX9 ZCCHC2 IMP3 BBX PAN2 ACP3 PLEKHA4 IL15RA WASHC4 TMC8 FANCM TMEM37 MFNG IFI16 GEN1 TIMD4 TIRAP BCS1L UBE2B UBE2L6 UCK2 SPOUT1 RCC2 STK35 EWSR1 JAK2 PCID2 SLC20A1 SOCS1 MIA3 PELI1 MRPL32 CSNK1G1 LSM2 KIAA0513 TIPARP CIPC FBXO7 CEP162 RASSF10 TESK2 VPS72 GUCD1 RHOH LIX1 DMTF1 SHOC2 GIGYF1 PEX14 ELAVL1 CDC42EP3 UBE2Q2 EAF2 ADAM11 EPB41L5 SLC39A8 CNPPD1 C2 CGGBP1 KRR1 COASY SLC2A12 VHL GIT2 NR4A1 LGALS8 KAT2A POGLUT3 SQLE KLHL8 NKD1 USP25 POLRMT ANKRD10 SCAMP3 RCSD1 IER5 OXCT1 PPHLN1 FGR MDFIC SLC17A9 PHIP TSPAN14 B4GALT4 FBXO41 GBP3 KIF24 SPG11 TBX21 EXTL2 ALDH1B1 TCAF2 ABCB6 PLEKHG7 DDX6 AGPAT5 ARAP2 ROCK2 WDR81 CARD16 FLNB RRP9 TNFAIP1 TTC38 FAM111A AMD1 ASPN STX11 DDX60L TOMM40 MAP4K2 MBNL2 TMEM43 TMCO1 ACAN TRPC4AP IL27 TIPIN KIAA0040 SCARB2 DOK3 NFKBIE TBC1D22B MED26 IRF1 TTC39B BRPF3 BAG2 IRF4 TNFRSF8 CLIP2 FADS1 MANEA BLOC1S5 SBNO1 ETV6 MCOLN2 LRRC4C GADD45B LRRC58 GPBP1 PPIF DTNBP1 NAPA IRF5 S100PBP ARID4A TRIM14 ZNF846 ZNF584 ENTPD5 CSNK1G2 ADCY4 GTF2B PTPRA SARAF LIME1 RRP1 GOT1 EVI2B MNDA BET1 RESF1 MAT2A RICTOR USP22 AGAP3 DOCK2 ZNF175 CYP2J2 BMF PATZ1 HES1 PNPT1 AFG2A STX16 PAQR8 MGAT1 GLT8D1 HIF1A MRPS27 HGF RAD9B SREBF1 NFYC ATG16L1 SOCS3 CIC CHST12 KRTAP29-1 PPM1B EGR3 DRAM1 STARD7 REV3L ACSBG1 EFR3A AMMECR1L PPM1N AZIN1 ANKIB1 ATL3 IFT122 ZBTB39 NCK1 RNF38 CD69 RIF1 RBM15 IRGQ PRMT5 TLK2 MVP POLR1C DOT1L TLE3 NDC80 SMO ZNF655 FNTA TUSC2 PHACTR4 RAB8B MAF1 MYCBP2 GZF1 PGPEP1 WDR86 RCBTB2 PPFIBP2 IRF8 ZNF652 TIMM9 RALB CFLAR RAB33B AXIN1 STIMATE AKAP5 CPAP SLC35D1 DHX38 JMJD1C BUB1B CARD8 IDNK TGIF2 COX19 BCL3 SETD6 RFX5 PRMT2 UBE2G1 ALDH18A1 DLG2 PPM1K TATDN3 CD83 AKAP8L HNF4G CYTH3 ZNF507 UBP1 CLIP1 NFYA DBF4B NCLN ITGAL GRWD1 WDR62 TMX3 TRIM25 SMG1 KARS1 HELB KDM4C EPC2 CCDC71L REXO4 POLR1B BTN2A1 IFIT2 FLOT1 UBALD1 BTN3A1 C1GALT1C1 MTMR4 NUDCD1 SIPA1 ZNRF2 CNST REST C19orf44 SLC5A10 PCYT1A LARP1 ATP1A1 ZNF485 ATL2 TMF1 PPARGC1B MBTD1 HSCB SFMBT2 ZNF581 XPOT ARAF ARF1 TADA1 PELI3 CERT1 GRIP1 CLASRP IRF7 STAT1 FBXO11 C4B HM13 CNDP2 GNAI3 SEMA6A LRP2BP CHMP5 TSLIG3A TMEM263 OS9 LEMD2 DHX33 CTDSPL2 PDCD11 TEF MAP2K3 ZNF696 ABHD16A DEK SMARCA5 TRMT44 ICMT LNPEP GRIPAP1 TAF5L EPB41L2 ENY2 TACC1 CD37 PI4KB RELA NRROS GBP1 COPRS GPR84 PUS1 ACTR5 CYBC1 UPF1 SWT1 UTP18 ZNF121 EXOC2 HSF2 RIGI LIN52 TMX1 UMPS LMNB2 MT2A CDK17 NPAT ATP6V1H GEMIN4 FBXO39 CISD2 POFUT2 BLK GPCPD1 RBMXL1 ETF1 SLCO5A1 WDR74 PDHX ADRB2 INPP1 ADAMTSL4 ATP13A3 TOP1 GNG5 DENND2B PPP1R9B PEX12 COLGALT1 ARK2N SIRT1 CAD C2orf66 ABHD8 PIF1 TCIRG1 ZNF620 ATP6V0C SLC35A5 BUB1 ZNF273 IFIT1B CASP8 USPL1 TLR10 TCAIM KIF13B MGAT3 CNR1 MYB NCOA5 CYTIP OXLD1 CASP10 NKAP ZNF770 RCOR3 PTPN9 STK38L MYBBP1A AMPD3 CHRNA6 XYLT2 ZDHHC20 P2RY11 HLA-F POLR3H TRIM22 TGFBRAP1 BBLN ITPRIP QTRT2 POPDC2 RTP4 WDR43 ZFYVE16 CDK2 SP140L JPT2 SURF6 ZEB2 ESRRA WEE1 ZC3H4 STX6 CLEC16A NMI SOWAHD AKAP8 P4HTM FBXL18 DBP WDR3 MTERF4 FAM78A ABRAXAS2 MFHAS1 TAF1B TMEM165 VKORC1L1 RELCH CNP C4orf46 PANK2 KIAA0930 LMNB1 DHX16 NAA40 DYNLT1 FMNL3 SPATA31H1 APOL6 SLC71A1 CUL4B CDKL1 DYRK2 NR1I3 PRDM1 LPIN2 CHST14 MAMSTR CXCL11 SAR1B CXCL10 HMCES GFOD2 CLTC SNX1 CILK1 LRRC3 PATL2 DENND11 ZC3H7B ZNF232 IKZF1 MAN1A1 NRDC CREB3L3 BCL6 AMOTL2 ISG15 INTS12 CIMAP1B SBK1 OGA DEGS1 CCDC88C SPSB1 DDX59 C6orf141 ZNF440 LY6E CCNT2 HYCC1 LAMP3 MIER3 ZDHHC13 SS18 NCBP1 TNFRSF1B IL1RAP ARL5B SCAPER TSEN54 TMEM87B EDRF1 GLCCI1 GPATCH11 IRF2 RBBP6 FAM13B TET3 CPEB2 CTBS SIAE ZNF697 ATRN ABCD2 AMBRA1 DOCK8 ARHGEF38 ARID5A CHST7 IFIT3 RLIG1 CACNA1A SLC1A4 RAB2B DCTPP1 SPHK1 VSIG10L H3-3B GCA WNT7B GBP2 SLC25A28 PDCD2L HLA-E DDN TFB2M FBXO6 WIPF1 ANKMY1 NANP SDE2 KIF3B RXRA TMEM260 CD22 TNFAIP8 AKTIP PITPNB EBAG9 DHX15 FAR1 PLD6 ZNF786 FEM1C PCMTD1 ZBTB32 NEURL3 MKNK1 BCL2L14 MR1 CCDC9 NUDT19 RNF144B UBE3B THRAP3 CEP295 ARID3B KIF18B ZBTB33 PNO1 NLRP1 OASL USP36 DNAJB4 TRIB1 GRAP MIA2 VSIR FRRS1 ILDR1 ZNF562 ENDOU CTSO RP2 TTC21A NIP7 ZMYND8 GSTK1 TFAP4 ATXN7 HIC1 LPCAT1 MAK IL2RA SPMIP4 KLF16 B3GNT2 FAM8A1 UNKL SLC15A2 ZNF275 RPF2 ATF7 DNMBP ZNF83 FAM199X NLE1 SLC37A3 STAT2 TAPBP PHF12 ETNK1 LRCH3 DNAJA2 CSDE1 PARP9 BIRC3 PHF8 RBP5 PRKD2 GCLC MORC3 OGFOD1 CTTNBP2 TCEANC MMGT1 DNAH1 WARS1 RAPGEF6 GID4 PSMA2 PIK3CG AHR CDC73 CCND2 RSBN1L GABPA GRK4 BTG2 ECE2 RAB29 CD33 CEP104 TUBB4B NXT1 SH2D3C SP140 EXOSC3 SECISBP2L GPR135 TIMM13 TRIM68 PER1 CGAS PSMA4 USP15 FZR1 KMT5B ELMO2 SSR1 UBA2 TRAF2 ZNF416 DDX23 BRD3 TCP11L1 CCDC117 TRIM8 PIK3C2B MCAT FOSL2 USP18 XBP1 RAD17 NDUFA9 RPS6KC1 ZBTB2 GAN SUV39H2 PHYKPL ZNF575 OPA3 FERRY3 SPN SMG7 FAM135A PHRF1 TFG ZNF552 MTMR12 NUP160 TRAF3IP3 ELL2 CYLD TPRA1 P2RY1 SECTM1 TOX4 CCDC12 WSB1 SIX5 PGAP1 QSOX2 LAP3 BTG3
Column: JEM_20220094_TableS1.xls-P5_IFNvsNS_FDR0_05_ann-Unnamed_1

Paper: PMC9472563 (part 3 of 3)
